Source: Rummagene, which extracts columns of genes from supplementary tables. Genes are given as human symbols even where the study used another organism, and not in the table's order.

Genes (15): KRT24, KRT15, KRT39, KRT20, KRT16, KRT10, KRT38, KRT5, KRT1, KRT25, KRT9, KRT74, KRT3, KRT14, KRT19
Column: antibiotics-14-01056.nxml-Table_2-K_Type

Paper: PMC12649466
